Gene lists read by software from the paper's tables and supplementary files (Rummagene). Names were converted to human gene symbols, whatever the organism studied; row order is not kept.

Genes (16): GAPDH, VEGFA, INS, AKT1, EGFR, MYC, ERBB2, HRAS, PTEN, CDH1, CCND1, STAT3, EGF, IL6, TP53, KRAS
Column: molecules-26-03466.nxml--Genes
Caption: A total of 16 targets playing an important role in cancer diseases were obtained (**Table 3**)  The key targets related to five cancer diseasesAKT1CCND1CDH1EGFEGFRERBB2GAPDHHRASIL6INSKRASMYCPTENSTAT3TP53VEGFA

Paper: PMC8200971
